Paper: PMC12376705
Source: Rummagene, which extracts columns of genes from supplementary tables. Genes are given as human symbols even where the study used another organism, and not in the table's order.

Column: ADVS-12-e10243-s001.pdf-0-gene
Genes (36): ACSM3 AFF3 BACH2 BANK1 CD74 CD79B CDK1 CENPF DIAPH3 EBF1 GNG7 H4C3 HLA-DRA HMGB1 HMGB2 HMGN2 IGLL1 LDLRAD4 MKI67 NIBAN3 NUSAP1 PAX5 PCLAF PDE4D PTTG1 RAPGEF5 RCSD1 SMC4 SSBP2 STMN1 TMEM131L TOP2A TUBA1B TUBB UBE2C YBX3

Column: ADVS-12-e10243-s001.pdf-1-BIRC5
Genes (42): APOLD1 AREG ARHGAP29 CALCRL CAV1 CCL14 CD2AP CD74 CDYL CLIC3 COBLL1 COL4A1 EMCN FABP4 FABP5 FCHSD2 FHIP1A FLT1 GNG11 GPR183 GZMB HBA1 HBB HLA-DRA HSPB1 IRF4 IRF7 IRF8 MMRN1 P2RY14 PLVAP PLXNA4 PTGDS RAMP2 RHEX SEL1L3 SPARCL1 STC1 TFPI TM4SF1 TMSB4X VWF

Column: ADVS-12-e10243-s001.pdf-2-HBA2
Genes (43): AHSP ALAS2 ANK1 AREG BLVRB CA1 CA2 CCL3 CCL3L1 CD14 CD163 CD36 CD74 CLU COL1A1 CTSB CXCL8 EREG FMN1 HBD HBM HEMGN HLA-DPA1 HLA-DPB1 HLA-DRA HLA-DRB1 IFI30 IL1B JARID2 KYNU LYZ MGP PCOLCE PRDX2 SFRP2 SLC25A21 SLC4A1 SNCA SPARC SPTA1 TFRC TSPAN5 VCAN

Column: ADVS-12-e10243-s001.pdf-3-COL1A2
Genes (43): ABCA13 ACSL1 ALOX5AP ANK3 AOAH ARHGAP15 BCL2A1 BGN CCL5 CD247 CNOT6L COL3A1 CRABP2 CSF3R DCN ELN EMP1 FYN GCA GNLY IFITM2 IGFBP5 IL1R2 IRAK3 ITM2A LUM MDK MNDA NAMPT OGN PRKCH RBM47 RETN RNF149 S100A12 S100A8 S100A9 SAMSN1 SERPINF1 SERPINH1 SKAP1 SRGN STAT4

Column: ADVS-12-e10243-s001.pdf-4-SYTL3
Genes (32): BCL11B BMP6 CALD1 CARMIL1 CBLB CD96 COL5A2 DLG2 DLGAP1 EDIL3 EXT1 FAT3 IL7R IQGAP2 JCHAIN LRFN5 MYO10 MZB1 NAV3 PARD3 PARP8 PIP4K2A PITPNC1 PLEKHA5 POSTN PPP2R5C PTPRD RASAL2 RUNX2 SAMD4A TGFB2 TNC

Column: ADVS-12-e10243-s001.pdf-5-SSR4
Genes (24): ACTA2 ASPN CALD1 CCN1 CCN2 CREB3L2 CRIP1 DLC1 DSTN GADD45B HES1 HSP90B1 HSPA1B HSPB1 MT2A MYL9 PDE3A PRKG1 SEC11C TAGLN TNRC6A TPM1 TPM2 TXNDC5
